Paper: PMC3513969
Source: Rummagene, which extracts columns of genes from supplementary tables. Genes are given as human symbols even where the study used another organism, and not in the table's order.

Column: ECAM2012-127043.nxml--IC
Caption: CYP2B6, CYP2C9, CYP2C19, CYP2D6, and CYP3A4 in human liver microsomes measured. As shown in **Table 2**  Inhibitory potencies of extracts of RYR products or pure lovastatin on the activities of different CYP450 enzymes in human liver microsomesCYP1A2CYP2B6CYP2C9CYP2C19CYP2D6CYP3A4
Genes (6): CYP1A2, CYP2B6, CYP2C19, CYP2C9, CYP2D6, CYP3A4
